Paper: PMC5403969
Gene lists read by software from the paper's tables and supplementary files (Rummagene). Names were converted to human gene symbols, whatever the organism studied; row order is not kept.

Column: CPPS-17-411.nxml--Unnamed_0
Caption: **5**  Mutations in histone modification components reported in TCGA publicationsKAT8 (MYST1)KAT7 (MYST2)KAT6A (MYST3)KAT6B (MYST4)KAT2B (PCAF)KAT5 (Tip60)GLYATL1EP300KMT2A (MLL)RUNX1 (AML1)HDAC1HDAC2EZH2EHMT1EHMT2DOT1LNSD1WHSC1 (NSD2)CARM1 (PRMT4)PRMT5PRMT6PRMT7PRMT8PRMT9KDM2BKDM4C (GASC1)KDM4AKDM5BKDM6AKDM1B (LSD2)RPS6KA5 (MSK1)RPS6KA4 (MSK2)AURKBBMI1 (Bmi-1)BAP1RNF20RNF40
Genes (9): CDH2, CDH5, CDH6, CDH7, CDH8, CDH9, CHD1, CHD3, CHD4

Column: CPPS-17-411.nxml--Unnamed_1
Genes (22): AURKB, BAP1, DOT1L, EHMT1, EHMT2, EP300, EZH2, GLYATL1, HDAC1, HDAC2, KDM2B, KDM4A, KDM5B, KDM6A, NSD1, PRMT5, PRMT6, PRMT7, PRMT8, PRMT9, RNF20, RNF40
